Paper: PMC9646522
Source: Rummagene, which extracts columns of genes from supplementary tables. Genes are given as human symbols even where the study used another organism, and not in the table's order.

Column: 41587_2022_1353_MOESM3_ESM.xlsx-T7-Genes_called_by_method-Unnamed_1
Caption: and ENCODE. b, Genome-wide neutral somatic SNV map and observed density of SNVs in **1**  Supplementary Tables 1–28
Genes (284): RAC2, RNF133, KLHL21, ATM, SOX9, KLHL6, RRAGC, GATA3, MED26, DTX1, RB1, CHGB, CDKN2A, CBFB, RFTN1, MAP2K4, KEAP1, CASP8, AXIN1, NFKBID, ACTB, HLA-B, CNR1, BAG1, MEN1, CREBBP, GPR61, SPZ1, BTG2, ASXL1, STAT3, ZNF662, EBF1, NF1, KBTBD4, MUC17, NOL9, FGFR3, PIM1, PLEC, TET2, BRAF, CAMK1, NF2, MAP2K7, ZNF595, FGFR1, AGTR1, SMIM43, DMRT3, NOTCH1, SOCS6, TP53, MAP3K1, KRTCAP3, CHD4, OR2G6, CRIP3, COL11A1, ACVR2A, FOXA2, RHOA, NCOR1, CYP2C8, IFITM3, PCBP1, CIC, PTEN, H4C4, FAT1, BRCA1, KRTAP4-12, POTEE, OSBPL10, CDKN1B, COL5A1, AKT1, IVL, CRYGC, EGFR, BRPF1, ARID2, KCNQ3, GRB2, TYW2, KRAS, ZNF844, ANGPT1, ETV6, NFKBIE, TBX3, EPHA2, ZNF14, SNRPN, ZNF292, BTG1, FCGR1A, EZH2, H1-3, ACHE, FUBP1, TBL1XR1, IRF2, ALB, RPL5, ZNF91, H3C13, MEF2B, PEX12, H1-4, PBRM1, CD83, LDB1, PIGR, TMEM163, HRAS, ZNF99, BAP1, ZFP36L2, TSC1, ZNF624, H2AC11, PSCA, ATAD2B, KLHL14, MGAT4C, LTB, TCF4, KRT82, APC, ELF3, CDC50A, MUC6, PTCH1, SMARCA4, H1-5, RFX7, SPOP, PPP2R1A, TNFRSF14, STAT6, RAF1, RGS22, SETD2, IRF4, FLG, CCND3, ACTG1, XBP1, CTCF, APOL4, MYC, KRTAP2-2, APOB, GABRB2, ZNF717, NRAS, RNF43, PEX14, PRUNE1, IRF1, CSNK1A1L, DAXX, ITPKB, STK11, SGK1, TRIP11, TSHZ2, DCDC1, CARD11, IDH1, CIDEB, RPL23, SPTA1, PTPN3, ZSCAN1, H4C16, NFE2L2, PEAK3, SF3B1, SELENOW, KLF2, H3-3A, H3-3B, WIPF2, SMO, SGIP1, EIF2AK1, PIK3R1, AXIN2, NACA, SOCS1, THBS3, SETD1B, RASA1, DYRK1A, SUN1, FCER1G, HMBS, VHL, HNRNPA2B1, PCDHGA1, ZFP36L1, CDH1, NFKBIA, PRKAR1A, ZNF257, PRKDC, TCF12, PAX5, THUMPD3, ARID1A, IGLL5, H2BC21, SETDB1, BCR, GADD45B, FOXO1, SIN3A, SIAH2, MAD1L1, JUNB, HLA-A, B2M, DUSP2, PTPN11, BAX, GPS2, REG1B, SMAD4, OR11H12, NKX2-1, TGFBR2, PA2G4, BRCA2, PRKCD, RPL22, BCL2, CDKN1A, FAM135B, BCL9, PNLIPRP3, ZNF678, SLC35A5, MCF2L2, WAC, TRIM58, CDK12, PIK3CA, KRTAP5-11, RNPC3, ZNF677, MGA, KRTAP2-1, TEDC2, TNRC6B, RELA, FBXW7, FBXO11, CA14, GNA13, H2AC17, PLK1, NOTCH2, TNFAIP3, EEF1A1, H1-2, NXF1, TRIM17, ACVR1B, CSMD3, FOXA1, GNAI2, ID3, MUC16, CD58, BRD7, MYD88, CTNNB1, INPPL1, RGS1, RAC1, COPS3, DSG1

Column: 41587_2022_1353_MOESM3_ESM.xlsx-T12-SNV_enrich_by_TSG-Supplementary_Table_12_Observed_and_exected_intronic_cryptic_splice_SNVs_in_TSGs_by_cancer_type
Caption: and ENCODE. b, Genome-wide neutral somatic SNV map and observed density of SNVs in **1**  Supplementary Tables 1–28
Genes (247): BUB1B, CARS1, ELL, PTPRK, CD274, FAT4, GATA3, LEF1, SDHC, PBRM1, SMARCA4, WIF1, LRP1B, DDX10, KMT2D, PHOX2B, CTCF, BAP1, PPP6C, TNFRSF14, BTG1, ARHGEF12, PTPRB, CDK12, CASP8, POT1, CDC73, RECQL4, EBF1, ERCC4, TPM3, RHOH, CBLB, LATS1, SMARCE1, ARID1A, SDHB, NCOR1, CIITA, CUX1, MSH2, TET1, FBXW7, STK11, VHL, NAB2, SH2B3, MUTYH, CAMTA1, CCDC6, FHIT, FBXO11, KEAP1, PRF1, NCOR2, ZFHX3, ETV6, FH, RNF43, TET2, BRIP1, TRIM33, XPC, PAX5, POLD1, SETD2, TGFBR2, EXT2, CLTC, HOXA11, CBL, ASXL1, CDH1, KLF6, RUNX1T1, PPARG, FANCD2, CREBBP, TERT, ATM, FUS, EPAS1, EP300, ZNF331, DNM2, CCNB1IP1, CBLC, NBN, GRIN2A, TBL1XR1, CDX2, FANCE, TP53, ERCC3, NKX2-1, BIRC3, RAD21, FLCN, EZH2, QKI, PTK6, B2M, MAX, CIC, FES, KAT6B, MAP3K13, NFKB2, DROSHA, PTPN13, BMPR1A, PTCH1, NTRK1, MLF1, SMAD3, MAP3K1, LRIG3, EXT1, SDHAF2, XPA, KMT2C, RANBP2, CNOT3, LATS2, TSC2, SFPQ, EPS15, CDKN1B, TRAF7, HOXA9, CYLD, PRDM1, FAT1, BARD1, DICER1, FANCF, NCOA4, FANCA, PATZ1, CDKN2C, SOCS1, PALB2, SMARCB1, CNBP, APOBEC3B, PTPRT, FOXO3, BLM, PML, CDKN2A, TCF3, NDRG1, PIK3R1, BRCA1, LZTR1, TP63, RUNX1, NF2, POLQ, ZBTB16, CHEK2, SMARCD1, KLF4, DDB2, IRF4, RSPO2, MSH6, ETNK1, TSC1, CLTCL1, NFKBIE, FANCG, NOTCH2, BCL10, SMAD4, EIF3E, CDH11, ABI1, PER1, SPEN, RB1, BAX, RMI2, FOXO1, PPP2R1A, PRKAR1A, TRIM24, TMEM127, SMAD2, SBDS, PTEN, JAK1, MYH9, STAT5B, APC, TBX3, SLC34A2, MEN1, BRCA2, FANCC, ARID2, NF1, RAD51B, HNF1A, ARHGAP26, YWHAE, PTPRC, MAP2K4, AXIN1, ARNT, PMS2, ERBB4, TNFAIP3, DNMT3A, SUZ12, POLE, SFRP4, CBFA2T3, RPL5, ESR1, ATR, RHOA, NOTCH1, ATP1A1, BCL11B, IKZF1, WT1, SUFU, ERCC5, MLH1, FAS, CEBPA, ACVR2A, SDHA, SDHD, FOXL2, BCL9L, DAXX, RPL22, CBFB, NFE2L2, AXIN2, SPOP, ERCC2, ARID1B, WRN, CREB3L1

Column: 41587_2022_1353_MOESM3_ESM.xlsx-T13-TSGs_w_burden_of_splice_SNV-Unnamed_1
Caption: and ENCODE. b, Genome-wide neutral somatic SNV map and observed density of SNVs in **1**  Supplementary Tables 1–28
Genes (7): CBFA2T3, PBRM1, TP53, CIITA, PTEN, SMAD4, NOTCH1

Column: 41587_2022_1353_MOESM3_ESM.xlsx-T15-new_TSGs_by_cryptic_splice-Unnamed_1
Caption: and ENCODE. b, Genome-wide neutral somatic SNV map and observed density of SNVs in **1**  Supplementary Tables 1–28
Genes (9): SLC7A14, ADAM19, IGLL5, RHO, ZNF48, BTG2, LHX1, H2AC6, RPS25

Column: 41587_2022_1353_MOESM3_ESM.xlsx-T24-Oncogenes_w_act_SNV_burden-Unnamed_1
Caption: and ENCODE. b, Genome-wide neutral somatic SNV map and observed density of SNVs in **1**  Supplementary Tables 1–28
Genes (44): ACVR1, ERBB2, MAPK1, U2AF1, IDH1, EGFR, MAP2K2, AKT1, FOXP1, SMO, NRAS, ROS1, CCND3, CCND1, FGFR3, FGFR1, PIK3CB, GNAS, MAP2K1, CDK4, JAK2, SF3B1, XPO1, FGFR2, FOXA1, CTNNB1, ERBB3, HRAS, RAC1, MTOR, RAF1, BRAF, H3-3A, STAT3, PIK3CA, AKT2, PDGFRA, PTPN11, FGFR4, MYCN, MET, KRAS, MPL, IDH2

Column: 41587_2022_1353_MOESM3_ESM.xlsx-T25-TSGs_w_pLoF_SNV_burden-Unnamed_1
Caption: and ENCODE. b, Genome-wide neutral somatic SNV map and observed density of SNVs in **1**  Supplementary Tables 1–28
Genes (38): BAP1, FBXW7, MSH6, TET2, APC, EP300, MLH1, TSC1, CDKN2C, PIK3R1, ASXL1, TSC2, PTCH1, CDH1, SMARCA4, PBRM1, MSH2, KMT2C, BRCA1, RB1, PTEN, NF2, CHEK2, ATM, HNF1A, NF1, ETV6, ARID1A, TGFBR2, SUFU, MEN1, SETD2, DNMT3A, KEAP1, STK11, SPOP, BRCA2, SMAD4

Column: 41587_2022_1353_MOESM3_ESM.xlsx-T26-new_TSGs_by_pLoF-Unnamed_1
Caption: and ENCODE. b, Genome-wide neutral somatic SNV map and observed density of SNVs in **1**  Supplementary Tables 1–28
Genes (29): CSNK2A1, ARRB1, PDZD8, TANC1, ZNF236, RSPH9, HORMAD1, ZNF146, SULF1, TMED6, PEAK1, PARD3, MYO9B, GGNBP2, WAC, DSN1, ATAD5, RIC8A, PRSS35, MXD1, PGM5, RIC3, ATG5, SH3GL3, NME8, FERMT1, STC1, ZNF572, GIGYF2
